Paper: PMC11613693
Gene lists read by software from the paper's tables and supplementary files (Rummagene). Names were converted to human gene symbols, whatever the organism studied; row order is not kept.

Column: mmc3.docx-0-Gene
Genes (15): SCN5A, TNNI3, LDLR, KCNQ1, MYH7, TMEM127, TNNT2, ACTC1, BRCA2, SDHB, PALB2, RYR1, BRCA1, MSH6, TTR
